Paper: PMC6752320
Source: Rummagene, which extracts columns of genes from supplementary tables. Genes are given as human symbols even where the study used another organism, and not in the table's order.

Column: 41436_2019_455_MOESM1_ESM.docx-2-GENE
Caption: This study examines the 176-condition Foresight™ Universal Panel23 (see Supplementary Table **S1**)  Supplementary Tables and Figures
Genes (9): HBB DMD GJB2 FMR1 SMN1 GLA CYP21A2 CFTR PAH
